Paper: PMC11349916
Gene lists read by software from the paper's tables and supplementary files (Rummagene). Names were converted to human gene symbols, whatever the organism studied; row order is not kept.

Column: 41598_2024_Article_70382.nxml-Table_1-Target_gene
Genes (6): CEBPA, FABP4, GUSB, LPL, NANOG, SOX2
